Paper: PMC12821291
Gene lists read by software from the paper's tables and supplementary files (Rummagene). Names were converted to human gene symbols, whatever the organism studied; row order is not kept.

Column: 12882_2025_Article_4566.nxml-Table_1-Gene
Genes (31): SALL1, WT1, KDR, BAK1, BAD, IL6, LIPE, PPARA, JAG1, PLIN2, SIX2, SLC5A2, BAX, NPHS1, HIF1A, AQP1, SOX9, CCN2, POU5F1, CDK4, CDH1, IL1B, PECAM1, HAVCR1, MIXL1, PPARGC1A, HK2, TNF, FAS, PDGFRB, TGFB1
